Paper: PMC5491529
Gene lists read by software from the paper's tables and supplementary files (Rummagene). Names were converted to human gene symbols, whatever the organism studied; row order is not kept.

Column: 41467_2017_46_MOESM8_ESM.xlsx-Sheet1-Supplementary_Data_7_List_of_DNA_repair_and_hormone_regulated_genes_associated_with_7p14_3_variant
Caption: Supplementary Data 7
Genes (18): CD47, TDG, DAZAP2, HAUS2, PDS5B, FBXO28, RHOQ, PHF20L1, RBMX, RAD1, NUDT21, MYNN, CD59, DDX18, SET, LGALS8, RAVER2, CETN2

Column: 41467_2017_46_MOESM2_ESM.xlsx-Sheet1-Supplementary_Data_1_List_of_DNA_repair_genes
Caption: Supplementary Data 1
Genes (110): EME2, SMUG1, UNG, RPA2, PNKP, RAD54B, LIG3, MMS19, RECQL5, BRCA1, RAD54L, SPO11, ERCC1, RAD9A, POLH, RAD18, OGG1, RAD50, FANCC, GEN1, GTF2H3, MSH2, MNAT1, MGMT, RAD51B, MSH5, TDG, LIG4, NEIL2, RAD23A, FANCD2, XRCC1, MRE11, NEIL1, MUS81, DCLRE1C, RNF4, PRKDC, DUT, RAD23B, TREX2, HUS1, RNF168, PCNA, XPC, CDK7, RIF1, FANCB, XRCC4, ATR, POLL, POLQ, POLG, RPA3, BLM, PER1, RAD51, RPA1, ENDOV, CCNH, MLH1, GTF2H2, CHEK2, SHPRH, MSH3, FANCL, APTX, NEIL3, ATRIP, DMC1, FEN1, WRN, MBD4, MSH4, CETN2, POLD1, FANCF, MPG, RNF8, TP53, XRCC3, POLM, GTF2H4, APEX2, TREX1, RAD52, XPA, RAD51D, TDP1, POLB, TOPBP1, MSH6, PMS1, RAD1, RPA4, POLE, FANCM, CHEK1, FANCA, GTF2H1, LIG1, MDC1, ATM, RBBP8, FANCE, RECQL4, DDB1, PMS2, XRCC2, CLK2

Column: 41467_2017_46_MOESM3_ESM.xlsx-Sheet1-Supplementary_Data_2_List_of_hormone_regulated_genes
Caption: Supplementary Data 2
Genes (324): KCND3, VASH2, SLC25A37, NIPBL, SLC45A3, PAFAH1B1, DLL3, PACRGL, PNO1, GSTCD, PCLAF, HMMR, THSD4, BRWD1, IGF2R, ZNF658, ATF3, PCDHGB3, APOBEC3B, RNF135, SNN, LSM1, PPP2R2C, WNT5A, LRRC8B, GPNMB, PCDHGA9, PCDHGA5, HSPA14, FAM8A1, GDF15, MYNN, KLK3, CAB39L, AUTS2, UGT2B17, MSI2, MAP2K3, SECISBP2L, PIAS1, PCDHGA11, NKAPD1, KANK2, PLCB4, RPS6KB1, ENC1, PCDHGB7, NFIB, PCDHGA1, PDZD8, AP2M1, CGNL1, PCDHGB5, ATG10, NBPF1, DNAJC12, NIPA2, DDIT3, CDC20, TMEM38B, ENPP5, B3GALNT2, NEK2, PHF20L1, PTPRF, PLA2G2A, PCDHGC3, SLITRK6, SNX16, NUP93, DNAJB4, CLU, PCDHGA10, PCDHGC4, FBXL17, MAN1A1, GTF2H3, CENPN, GSK3B, SEPHS1, NUDT21, UGT2B28, CCNB1, FGFR1OP2, SURF4, SLC39A6, PPM1A, ZFP36L1, SLC4A7, CAPN2, MED14, AR, ZNF25, DCDC2, CD47, OR51E1, PANK1, SMC5, ATP2B1, PCDHGA6, MANEAL, CFAP69, HIP1, PXDN, TMEM135, PCDHGA4, C1QTNF3, CCNY, KIF1B, SIPA1L2, SLC25A12, GPR161, REPS2, NPC1, GMNN, LAMP2, CTBP2, TNFAIP8, DAZAP2, CCDC59, YIPF6, FYCO1, LYST, BIVM, ZC3H13, NFS1, TOMM22, RRAGA, WNK1, SIX4, TIMP2, COX11, OTULINL, GART, IL6ST, PCDHGB2, EIF4EBP2, PCSK6, VRK1, SET, ATL3, PIGM, DLAT, DYNLT2, ETV1, KREMEN1, AMACR, BTN3A3, NEFL, PBX1, C9orf152, CLK4, RAB27B, SMARCE1, ARHGEF26, ERICH1, AIDA, TMEM87B, FDX1, SLAIN2, MBNL1, SERP1, PEDS1-UBE2V1, GASK1B, ATRX, ABAT, PCDHGA7, PCDH11Y, TRIM14, NSFL1C, RUFY3, BTBD8, STT3B, UBE2V1, SMAD1, ZKSCAN1, RBMX, SCYL3, SERBP1, FOXN3, RPE, GLYR1, CDK12, FLOT2, UGT2B15, ZCCHC24, CDKN3, PCDHGA2, ANTXR2, PCDHGA12, ZNF585B, CCNE2, MARCKS, SFXN1, EXOSC3, PMAIP1, WSB1, NBPF12, EGFR, PDS5B, SAP30BP, PMPCB, CRACD, EIF4EBP1, OSTM1, MLEC, BNIP3L, FZD3, RUNX2, IL1RN, ASAP1, TLL1, APP, CXADR, FYRD1, PCDHGC5, PCDHGB6, MCPH1, APLP2, SLC30A4, MKS1, ARHGAP20, DIO3, KLF9, TMCO1, PIGN, TLCD4, PLEKHB2, GLRX3, PCDHB10, FBXO21, FKBP9, RFK, PLEKHH1, DIO1, KITLG, BCOR, ARL6IP6, SEPTIN11, SLC37A3, NAMPT, HAUS2, HMGB2, RAB27A, DDX18, CDK1, SEC24A, GPX8, FBXO28, GAS2L3, C14orf132, PCYOX1, IFITM1, PCDHGB1, HOOK3, DIPK1A, PCDHGA3, TXNRD3, CEBPG, LGALS8, SLC38A7, IFIT3, AGRN, STMN1, CALM1, VAMP4, FARP1, ANTXR1, ZNF717, SEPTIN6, FN1, RALGPS1, TUB, MEA1, MAML3, CSMD1, TMEM267, TBL1XR1, LPAR3, CD59, TMEM140, PCDHGA8, ABCA1, YTHDC2, LYN, PRKAA1, RHOQ, ARID4A, GALNT7, MID1, PPIA, NSMAF, ZDHHC21, SNRPN, STRBP, STRADB, ISG20, ZMAT1, TMED4, STK17A, PAG1, STK39, SEC16B, RAVER2, SPEN, NBPF11, SCD5, C1GALT1, MT1X, ITGA6, TARS1, RTN4IP1, NFYB, RRM2, PCDHGB4, QSER1, ZNF268, AGPAT5, TCF7L2, RRAGD, MINPP1, SQSTM1, SDC2, NIPAL1

Column: 41467_2017_46_MOESM12_ESM.xlsx-Sheet1-Supplementary_Data_11_RNA-seq_deregulated_transcripts_across_experimental_condition_in_edited_PC-3_cells_combination_B
Caption: Supplementary Data 11
Genes (167): EML6, ARHGEF19, BTC, GABRG3, CDKN1A, DENND2A, PTGFR, SPDEF, MYLK, CDYL2, GDF15, GPC6, TSPAN13, SRPX, WNT7B, IL32, CXCL6, CBLB, CDC42EP3, CAMK2N1, RASL11A, EPB41L3, ADAM23, KCNK1, SDC2, EPAS1, TLL1, COL18A1, BMF, CDH3, FABP4, IL33R, APOBEC3C, ITGA2, FAM20A, ATP10A, ADGRB3, PHACTR3, ARL4C, STMN3, PRR4, PTPRU, GUCY1B1, SULF2, COL6A1, CPE, SIGLEC15, KCNK6, FAM20C, MILR1, CSF1, BTG3, KCNK15, XK, ADAM8, PDK4, HS6ST2, PGM2L1, MELTF, C5orf46, PXK, PALMD, OTULINL, PODXL2, NPNT, COL6A3, OSBPL10, NEBL, NID2, CNIH3, SHISA3, PDZD2, HSD17B2, MLLT11, INSIG1, LSR, ITGA1, LCP1, SERPIND1, ALDH2, PPP1R3G, RUNDC3B, ELAVL2, CST4, HSPG2, IGFBP5, NNMT, SNX19, RRAGD, CXADR, CSPG4, SLC35F2, SERINC2, VSTM2L, CLTRN, SLC16A2, KMO, FAM43A, SOCS2, CABLES1, IL1B, NDNF, PODXL, SERPINI1, COL8A1, GLIPR2, ADAMTS15, GNAI1, SEMA3C, IGFBP4, ENC1, DOCK3, UBE2QL1, DGAT2, FGFR1, GRIK2, OSTN, SEMA7A, TMEM158, SH3PXD2A, SPTLC3, SPOCK3, ROR1, GNG2, RAB31, ADGRG1, RIPK4, HES2, CD24, CLMP, PTHLH, SHISA2, TRIP6, BRINP2, GALNT3, S100P, AGR2, TGFA, HMGN5, ST3GAL1, OPN3, ICOSLG, DEPDC1B, PELO, EPS8, ARL6IP5, AHR, SLAIN1, TMEM45B, HEPHL1, RBP4, RHOBTB1, ANO1, TNFRSF21, HIVEP3, IGFBP3, INHBA, PLA2G4A, CXCL1, CALB1, PTGER2, PTN, ESM1, LXN, SIPA1L2, BHLHE41, RPS6KA2

Column: 41467_2017_46_MOESM9_ESM.xlsx-Sheet1-Unnamed_1
Caption: Supplementary Data 8
Genes (7): SOX10, CEBPB, SOX7, AR, SOX17, NKX2-5, MAFB
